Paper: PMC7754038
Gene lists read by software from the paper's tables and supplementary files (Rummagene). Names were converted to human gene symbols, whatever the organism studied; row order is not kept.

Column: JCMM-24-14160-s001.docx-0-Gene
Caption: fatty acid biosynthesis pathway. We included 31 candidate key genes for further analysis (Table **S1**)  Supplementary Material  Click here for additional data file
Genes (31): FADS1 HACD1 ACSL1 OXSM SCD5 ACSBG2 ELOVL4 HACD2 ACSL6 FADS2 ELOVL5 ACSL5 MCAT ACSL3 FADS6 FADS3 ELOVL6 ACLY ACSBG1 FASN ELOVL1 TECR ELOVL3 ACACA HACD3 SCD ELOVL2 ELOVL7 HSD17B12 OLAH HACD4

Column: JCMM-24-14160-s001.docx-1-Gene; JCMM-24-14160-s001.docx-3-Gene
Caption: fatty acid biosynthesis pathway. We included 31 candidate key genes for further analysis (Table **S1**)  Supplementary Material  Click here for additional data file
Genes (12): ELOVL1 ELOVL7 ACSL5 FADS2 HSD17B12 SCD5 FADS1 ACACA ACSBG2 ACSL1 HACD3 ACSL6
